Gene lists read by software from the paper's tables and supplementary files (Rummagene). Names were converted to human gene symbols, whatever the organism studied; row order is not kept.

Genes (75): PABPC4 NOP14 LAYN ERCC6L BTBD10 IRAK1 MYC CCN2 CDC6 GEMIN4 KIF23 TROAP MCM7 CCN1 NOL10 HNRNPM CDC42EP3 MRPL52 CDCA4 CORO1C CCDC85C RCC1 AKAP12 SET RND3 KIF20B WWC2 SF3A3 NUCLEOLIN DDAH1 EDN1 TEAD4 EIF3D HAT1 SRSF2 PPME1 ACAT2 CIP2A SF3B3 EXOSC2 ANXA3 MTA2 ENC1 RPL27A EIF3J TNFRSF12A NASP F3 DIAPH3 ARSJ KIF18B MRM2 ANKRD1 METTL8 SEH1L MTHFD1 SAMD4A MRRF TK1 EFTUD2 PRMT5 NFKB1 MCM3 PSMG1 NUP85 AMOTL2 TRMT1 PAK1IP1 GPATCH4 AIMP2 NMT2 TUBB ODC1 GNL3 THOC6
Column: srep27753-s7.xlsx-Set_A-Unnamed_1
Caption: Supplementary table ST6

Genes (606): ZWINT SCARA3 TBXA2R RAD51 LONRF3 THSD4 CREB3L2 LRRC8C TEAD1 PHGDH RHOF SLIT2 NUDT15 GJA5 MED8 GINS2 FAM219A MKI67 TUBG1 SLC16A6 CHST3 CCNE2 TRIM42 GNG11 UBE2T KRT34 PRC1 GRK6 SIM2 NSD1 ATP13A3 ASPM OGFOD2 HMGB3 CDCA7 ASPH FRAS1 TMEFF1 CDT1 SYNJ2 TMEM171 ORC6 KRT18 AFG3L2 FAM111A CEP78 AKT3 DIAPH3 COQ7 MAD2L1 SCHIP1 CSRP1 CDC42EP3 CCL20 POLE2 CRIM1 GPR107 MCM6 RBM28 EXT1 TRA2B CST6 RAB23 TIMM10 PPARA CDCA7L FOXRED1 PSRC1 TMEM97 COLGALT1 KIF23 LY6E RAD51AP1 LIFR PLPP5 CAMK2N1 CENPF ADAMTS1 PLCB4 FANCD2 MCM7 SERPINE1 RASAL2 CDC20 TAGLN GNAQ CBX5 SEC22C CENPA PTGS2 POC1A ADGRG6 HYI PIERCE2 CENPV TAP2 CFLAR CALU HMGA1 PMP22 ADM CIP2A IVD CENPW CCDC18 SLC7A1 RRM2 KLHL7 SH3RF1 IBA57 BCL2L1 BRCA1 SLC25A15 ARSJ CPNE2 SEC24A SNRPB ERI1 WWC1 EXO1 ORC1 RIMS2 DUSP6 PSG9 GGH GCAT LRP8 HABP4 ZBED2 SMG7 MCM2 NTN4 CDH4 GANC KHDRBS3 MAP3K20 STRA6 FGFR1 PROSER2 ATP6V0A4 ANKRD2 ARHGAP29 TOP3B CKAP2L EPB41L2 JPH1 RFC3 SCAF11 SLC25A25 NAV3 SSR3 QSER1 EHD4 LYN GTSE1 FGF2 DEPDC1B MALT1 PSIP1 TBC1D24 CCN2 TCOF1 CDKN2C PSG6 SAMD1 KIF4A CCNB2 RFPL2 WEE1 TEAD4 BLM CDK6 CENPN IGFBP3 DEPDC1 GCNT1 SYDE1 ARHGEF26 FAM111B MAP1B KCNT2 ANKRD28 RAD54B NAV1 AGFG2 CENPK PCDH7 TUBB6 NSD2 CLN8 BUB1 RPL39L SERPINE2 FZD1 DHRS13 ACSL3 SUV39H1 TMPO HMMR FAM107B NASP FEN1 DLC1 SAPCD2 SACK1D TPD52 SHCBP1 HEG1 LETM2 SVEP1 PALS1 RAD51C MRPS34 SERPINH1 ANLN PKMYT1 DGKZ DFFA SSX2IP TRAM2 SH2D5 TRIB1 DPH2 DOCK5 CRY1 HIC2 NLK ZNF496 MCM10 DCK THBS1 TPX2 PDGFRL HS3ST3B1 PHLDA1 DDX11 PRKACB WDR62 ZNF367 ACYP1 EXPH5 UGT8 ASF1B TGM2 E2F1 ODC1 MT1F ASAP1 HYOU1 CSE1L HELLS TUFT1 CCNA2 CTPS1 HMGN2 ACOT7 FSTL1 RFC5 MATN3 IGF2BP2 ADTRP RRM1 MYBL2 CMTM7 EXOSC9 FRY FBN1 CYB5B TK1 MNS1 DUSP4 ACTN1 FZD7 RRBP1 SPTLC2 SMC2 CDCA8 F3 RBBP7 ATAD2 OIP5 MMEL1 CDC7 TPM1 WWC2 RFC4 CETN3 TLCD4 CDH2 PVR H2AX GALNT3 PARD6A INHBA DBF4 PLK1 POLA2 CCND1 SLC20A1 DNAJC6 FBXO5 GLS ANKRD1 EGFLAM ELOVL6 SPARC RAD18 OLR1 LDLRAP1 MTFR2 FYN UHRF1 AURKA SPAG5 CWC25 SERTAD4 KRT8 LTBP1 PLA2G4A BLMH NEK2 TCF7L1 COL4A2 CDCA3 COL8A1 CAVIN2 SPRED1 HSP90B1 KIF14 NRCAM USP37 PIMREG BARD1 SYTL4 TFDP1 ZNF738 BORA NAP1L5 PLK4 KNL1 KNSTRN STIL TROAP CCNF HACD3 HPF1 PEG10 TTK PIAS2 CCN1 G2E3 NUSAP1 MCTP2 MDFIC GALNT14 MYBL1 ING3 KRT7 DTL WDHD1 USP1 OSBP2 EMP2 POLD1 GATA3 UQCC2 KDELR2 PKP4 SAMHD1 EPCAM PRR11 ZFP36L2 DDAH1 ATP1B1 SLC35B4 PARVA NF2 SNX5 RIMKLB BCAP29 GMNN RNASEH2A FSTL3 TNNT2 PENK POLQ CLN6 GAS2L3 PARVB COTL1 MND1 FN1 NUP62 CDC6 DUT SKA3 ABHD2 SGO2 FRMD6 NOCT SPCS3 DAW1 SLC44A2 RHOT2 HMGB2 MCAM HMGA2 SCLY CIT NT5E SMC4 ELAVL1 TMEM268 DAB2 CHORDC1 SGCD SPDL1 SETD3 TUBB3 STXBP6 LRR1 IQGAP3 SMIM7 CENPE EGR1 PBK KCTD14 FAM3C KIF20A PTGER4 SMARCA1 NR3C2 BRCA2 FMN2 ACAT2 AURKB AXL PLOD2 ITGB5 SMCO4 RBM10 TMEM54 UGGT2 MFAP5 CDC25A FOXM1 SLC1A4 SH3TC1 KIF2C ETV5 PASK RTN1 CREB1 NDE1 MELK CTNNAL1 BUB1B CENPU BRIP1 SFRP1 CCNB1 KCNK1 RACGAP1 DNMT1 ZNF680 BDNF MCPH1 ALPK2 SZRD1 LHFPL6 CEP55 ZNF655 MRPL12 NEIL3 PCNA CHEK1 RFT1 NMNAT2 LMNB2 AP4E1 PSG5 RAD51D NUP210 MGLL USP13 CIBAR1 SKP2 SFXN1 BAIAP2L1 NABP1 PRMT5 SLC7A11 SKA1 TYMS MIS18A PXDN CLSPN USP39 PRSS23 IFRD2 FIGNL1 CHML KCTD15 UGCG BAK1 MCM3 HSD3B1 CDKN3 FSCN1 TUBB2A FAM241B KDELR3 PDLIM2 SH2D4A MCM5 TRIP13 PHTF1 LMNB1 CPAP TMEFF2 AK2 GINS1 NARS2 PIN1 KIF11 APOL2 HEXB TOP2A MSRB3 SPAG1 SHMT2 ELL2 AMOTL2 ESPL1 PHF19 STAMBPL1 WDR18 BIRC5 CKS2 HOXA1 NDC1 CLIC5 PDXK PLEC RECQL4 CENPL HBB ITGB2 CDC25C C9orf40 DDX39A NIN MAN2A1 CEP164 CEP152 AKAP12 CEP128 TRAF7 ECT2 SYDE2 EHD1 MYADM USP28 SLC45A3 NKX3-1 CEMIP2 AMIGO2 SNX24 GLDC PRR16 RASSF7 GRAMD2B FZD5 PCLAF WDR4 ASPHD2 H2AZ1 SFXN2 CENPM TIMELESS STMN1 PSMD9 NIPAL3 CENPH UBE2J1 RAPH1 PSG1 TGFB2 E2F7 CNN3 ATG7 COL4A3 GK2 TACC3 CDCA2 SAE1 IDH2 FBN2 HMBS C1orf52 ZDHHC18 SAMD4A COL4A1 COL12A1 BANP SHB
Column: srep27753-s5.xlsx-Set_B-Unnamed_1
Caption: Supplementary table ST4

Genes (96): KIF15 AMOTL2 TYMS CDC6 MET AKAP12 FGF2 MCM3 CEMIP2 ODC1 STMN1 TPM1 INHBA CKS2 WWC2 DFFA CAVIN2 TUBA4A CCN2 CAP2 PRMT5 CNN3 PEG10 SMC4 CCNB1 COTL1 CCN1 FBXO5 PHLDA1 MYBL2 CDCA2 MCM7 TTC9 DDAH1 CDKN3 NT5E EXOSC9 NASP ZWINT CCNE2 KIF4A CCNB2 VLDLR TK1 DIAPH3 WEE1 RBM28 GLS VCAN CITED2 SH3RF1 ARHGAP29 PROSER3 CDKN2C TROAP KIF20A FAM111B TEAD4 BCL2L1 KRT80 COL4A4 SAMD4A AURKA MFAP5 HELLS HMMR EHD4 ANKRD1 MAP2K3 USP13 CDC20 TRIP13 NF2 CCND1 PCNA MCM2 TSPAN15 ADM ANLN TUFT1 LMNB1 SYNJ2 NCAPH PRSS23 KRT4 ACOT7 PLK1 NTN4 ERCC6L H2AZ1 ACAT2 SAE1 ASF1B CDC42EP3 POLQ GLDC
Column: srep27753-s9.xlsx-Set_C-Unnamed_1
Caption: Supplementary table ST8

Genes (1124): ABHD2 NECTIN2 RRBP1 CKS2 EXT1 ULK4 TGM2 DUT MPEG1 DNAJC21 PRICKLE1 MGAT4A CRIM1 MAN1A1 TSPAN3 TM7SF2 TEAD1 VCAN ACTR2 GPR107 SCAPER ARMCX4 COLGALT1 DIAPH3 LIMA1 FGF9 GMNN EPOR GTPBP6 ZNF672 ARHGAP30 BIN1 DIS3L2 SIDT1 WWC1 NCAPD2 PLA2G4A SEC61A2 LIMCH1 DPH2 KHDRBS3 POLQ DEPDC1B FZD5 B4GALT5 AMIGO2 GCNT1 ZNF367 MCM3 MAP2K3 SLC25A29 APOL2 CSRNP2 VLDLR DNM3 WWC2 TBC1D24 GPR108 NSD2 SLC20A1 CCNE2 SLC10A2 COTL1 ELOVL6 TOP2A STIL TOX2 STC1 CITED4 PARVB TAP2 DYNC2I2 RABEPK NOS1AP TBXA2R LETM2 RASSF7 AAAS SGCD SCLY KIF2C HMBS MIER3 GRAMD2B ADGRG2 SRGAP2C PHTF1 CLU RNH1 CCND1 TNS1 SAMD1 ARK2C ADGRV1 RFC5 BPGM PTPN21 ATP1B1 PLCB4 SAPCD2 FAM241B AFAP1L1 CCN2 MGLL ZNF107 FAM219A ARMC8 RBM28 CGN NUP210 ZNF496 CITED2 WDR5B F12 TUBB2A RNASEH2A KRT4 AXL NADSYN1 HMGA1 AGAP3 SHMT2 NDE1 RCCD1 FANCI ZNF546 INHA RABL6 DCN DMC1 GMPPB SOX13 MAST2 GALNT14 LLPH RHOBTB3 DYNLT2 DDIAS DUSP4 IL6ST BRIP1 RCAN1 PSG4 BTC PDXK CALM1 CDCA3 RFC4 SPATA22 PHLDA1 CLIC3 RAD51D CDCA8 ING3 TEAD4 OPN3 TELO2 EVI2B RFTN1 MED8 UGCG EXO1 PROSER2 HACD3 CEP164 SPATA6 ASAP1 BARD1 DNAH11 SLFN13 MAN2A1 TMEM171 LAT2 PLOD2 AGFG2 LMNA NHSL1 NDRG1 CEMIP2 TOP3B SACK1D EPB41L2 ZBED4 ITGB2 MAN1A2 CDK14 CHST7 F3 FRY SKP2 LPAR5 DLGAP5 EZH1 TIMELESS SRSF5 RTN4R CBLB CFAP46 GLDC SLC1A4 CDHR2 KIF4A DAAM1 BICC1 CENPU TMPRSS15 UGT8 SPCS3 HIC2 PEAR1 CSE1L SLC7A1 TUBB6 UBE2T MELK CIBAR1 OBSL1 PWWP2A TNNT3 GPR161 SLC16A6 KIF20A SPTA1 SNRPB NRAP KRT80 CLN6 BUB1B SLC46A1 CCNB2 DAW1 PHYHIPL TMEFF1 ARSD CFAP251 RAD1 FUT8 USP1 TCF19 MCAM GALNT3 GNG11 DIP2C TAGLN PARD3 NR2F1 RTN1 TDRKH CCDC80 TCOF1 ILK BPIFA1 B4GALT4 ZNF783 FLNA SLC4A4 MYO1C GK2 MAP1B E2F1 ZFP36L2 CMTM7 PDLIM7 H2AZ1 MKI67 MED22 SLC1A3 PSMD9 SLC4A10 GNPTAB TWSG1 ACAT2 COQ7 FBN2 AGPAT3 MOB3B ADAMTS17 AASS SKIC8 FGFR1 SPECC1L SSBP1 AK2 SETD3 MYPN PKP4 SH3TC1 PRKD1 UBE2J1 RFC3 ODC1 TRIB1 METTL15 JPH1 NCAPG2 FLVCR1 SEC61B ITGB5 NIN FUOM SDK1 GTF3C5 CLEC4M ARHGAP28 MDFIC GLI2 POLD1 HEG1 ECT2 TMEM201 MCPH1 HBB CHEK1 CDH4 ZYX SIRT6 FBLN5 SYTL4 PDE5A KLK2 GNRHR H2AX TRAF7 DBF4 ARHGAP29 CDCA7 NAV3 TYRO3 LRP8 MED16 PSG6 RNF34 SRSF12 CCDC124 RGCC SSR3 TMEM127 TMEM54 ZNRF3 PSIP1 STMN1 ELL2 TBC1D1 KRT34 MND1 SERPINE1 KRT18 TTK GADD45B MET EGFLAM SERPINE2 CIP2A CYP2U1 ADGRG6 OSBP2 SIM2 TRIO WFS1 NPHP1 SHCBP1 PMEPA1 CD302 PKMYT1 EXTL3 CEP55 ANLN CIT ERCC6L SMC2 PRSS23 SNX5 SPARC KRT7 GPSM1 CENPF CCL20 MYADM CCDC88A CENPE RRM1 HYI C1orf52 TRPC3 MTCL1 MOSPD2 MAN2A2 PSG1 TFDP1 RRM2 COL4A2 DGKZ HS3ST3B1 UBE2D4 FASTKD2 CKAP2L UGGT2 CDH11 NT5DC3 TRAM2 RAD54B NSD1 PIAS2 CR1 KDELR3 LYN SYDE2 MRPL43 EPCAM MT1F CCN1 NRCAM CFLAR FAM111B NT5E RHOF HSPG2 PEG10 CTNNAL1 IDI1 DLC1 TYMS ACSL6 DHX37 SERPINH1 TPTE CDC25C IVNS1ABP RAPH1 HOXA1 ADISSP ADCY6 RBBP7 ADM COL4A3 MYCL SLC7A6 WNT10A NTN4 WTIP PTGS2 FZD1 GATA3 SYNJ2 PRR16 MRS2 MRPS34 TCEAL2 BCAP29 KCNK1 SYDE1 FANCG SFRP1 FBXO5 RFT1 GAS6 PCDH7 MEGF6 ZNF169 SEMA4F HYOU1 CTPS1 PIF1 HEXB LARP7 TMEM268 BACE1 WNT8A ASB14 CLIC5 DENND4B PIERCE2 BLMH MATN3 CDCA7L SLC2A3 KIAA0040 MCF2 TACC3 CWC25 ORC1 ATRNL1 WDR62 FN1 TMEM139 SCAF11 KYAT1 LRRN1 CDC14B FAM107B TUFT1 EZR POLR2A MMEL1 GNAQ KLHDC1 HSD3B1 HUS1 ALPK2 ARHGEF28 GKAP1 RAB5A ETV5 B4GALT6 SEC22C SORCS1 FZD7 ABCC9 SLC7A11 CSGALNACT1 DUSP6 ST3GAL3 FSTL3 ESRRG ERI1 SLC45A3 GJC1 CYB5B NCAPG OGFOD2 ZSCAN1 MYL9 TRIP13 ZNF626 PDK2 SEC24A RECQL4 GABRR1 BAIAP2L1 NALCN WDR18 COL4A1 LTBP2 NFYB NUDT15 SKA3 PLPP5 IQGAP3 CREB3L2 CETN3 SSX2IP LTBP1 PLEC MED26 KIF15 NUAK1 CCDC97 CALU ZNF335 MTSS2 NEGR1 NCAPH SPAG1 INSIG1 SH2D4A CLDN18 CEP152 TMEM119 TCEAL3 LRRC3B B3GALNT1 TUBA4A NACC2 HMGCLL1 FZD2 ATAD2 IVD CAVIN2 DDAH1 CPAP ERBB2 ACOT7 ATP8B3 NDC80 STPG1 SV2B PTPRJ BET1L MIS18A IQCF1 SPAG5 ENTREP3 TLCD4 PALS1 TPM1 AURKB TSEN15 CENPK PRKACB PACC1 HMGA2 SPARCL1 CXADR GAS2L3 ESPL1 ST3GAL6 TNNT2 CDT1 PLAC8 LHFPL6 OSGIN2 ASPH ZNF738 CDH2 CNN3 RACGAP1 CAVIN3 TRAF4 MAP3K20 RAD51AP1 KRTAP4-8 DMD SMCO4 SVEP1 ZDHHC18 IFNA7 NMNAT2 CENPA RIC1 ZBED2 MCM10 SAMHD1 LY6E PPM1H TUBE1 ALPP NUF2 EMP2 DAB2 ITPR1 INAVA MTIF3 FDPS RAD51C ATP6V0A4 LIFR COL8A1 CAP2 LRR1 FAM111A GTF2H2 TSPAN32 NDC1 BORA ANXA9 USP13 BUB1 FAM110B GRK6 LIG1 CEP78 PLK4 PHGDH TAL1 KCNT2 SH2D5 PATZ1 KIF23 NASP SQLE ASPHD2 SCAMP4 CCNF MTFR2 SLC35B4 FBN1 GCAT CAVIN1 EXOSC9 CHML THSD4 CCDC18 PMP22 PRMT5 TMPO TIPE1 CENPL TSPAN2 RNF207 PCNA FOXM1 L1CAM TINAGL1 BRPF3 TXNDC11 PTGDR DEPDC1 OIP5 SAMD4A JAK2 DOCK5 CST6 FAM3C MID1 BAK1 FRMD6 POLA2 SLC25A15 CDC20 MNS1 SLC25A37 RASAL2 TPX2 FTO IDH2 NUDT10 RBM10 ZWINT TRA2B GYS1 CD1D MSRB3 BRCA1 SHC4 TPD52 NEURL1 DFFA FRAS1 DDX39A CENPN TCF7L1 MCTP2 DDX27 NAV1 TMEM47 NT5DC4 NDP PRIM2 SPTLC2 MYBL1 SLC37A4 BCHE SRSF11 KLRC4 GLS DNAJC6 CDK6 CHST14 ELAVL1 EGR1 HSP90B1 PM20D2 SPDL1 PVR PAPPA ACSL3 ZNF655 SYNE3 GSTM5 ATP8B1 HDAC7 EHD1 ANKRD2 STRA6 CDK18 ARSJ DPF3 NBEAL1 ZNF385B PXDN CRY1 G2E3 SUV39H1 WNT5A PCSK6 PIMREG TPM2 QSOX1 PIN1 NIPAL3 EXOC7 SCARA3 PXMP2 FSCN1 SPC24 HMGB2 ARHGEF17 HELLS BCL2L1 CRELD1 SNTG1 KDELR1 CDK16 HSD17B6 PCOLCE2 RAB23 CTTNBP2NL SLF2 SORBS3 RNF150 LOX CSRP1 KLHL41 EGFR FANCB KDELR2 LRRC14 TRIM15 KLHL7 SKA1 H4C3 PGAP1 RNF41 TMEFF2 TBC1D12 HABP4 ARHGEF26 TMEM160 DAP HRCT1 HES2 SGK1 GLIS2 MCM6 PDLIM2 BRAP USP37 STXBP6 RIMS2 TTC9 KLK3 PARVA DACH2 PPP2R2C DTL DDX11 SFXN2 PHF19 LMNB1 FSTL1 SERTAD4 CEP128 MYORG TMEM120B NLK KCTD14 ZEB1 AKAP10 AFP TUBG1 ZFYVE9 MFAP5 DHCR7 WEE1 NF2 RAD51 CCNA2 ABCA8 TMEM158 IGFBP3 PA2G4 PNMA2 HPF1 ALCAM SPRY4 CENPW FGF2 E2F7 SNX24 DRAM1 COL12A1 LDLRAP1 TK1 RPL39L PARD6A PTPN1 SMARCA1 MCM5 PROSER3 TXNDC5 SGO2 KNL1 CAPN6 ARL17A AKAP12 ADAMTSL4 SMG7 FIGNL1 TICAM2 CENPV CNOT2 ARK2N PRC1 LRCH4 FOXRED1 CDCA2 RHOBTB1 FMN2 AKAP6 LRRC8C NEK2 UBASH3B CLDN19 FYN CPNE2 AFG3L2 RNF182 UBE2C AURKA EXPH5 PASK OR7E24 FANCD2 GANC ASTN2 ZNF608 BDP1 EVA1A LPIN2 HACL2 C9orf40 GJA5 ZNF680 GLMN LRCH3 NUP62 PRUNE2 TUBB3 CHORDC1 CEP85 MRPL12 TRIM42 VWA3B GARRE1 MALT1 CDC6 TMEM97 MAGED1 CLN8 IKZF4 ADAMTS1 ZNF273 LAMA4 LOXL2 DNMT1 QSER1 CDC7 MARCKS DCK SPRED1 FEN1 AP4E1 HLA-DRB1 NAA40 SAE1 ASAP3 NABP1 BLM CHD6 PSRC1 CCR6 CA8 TM4SF20 SHB EHD4 RAD18 PBK ACYP1 ADTRP RNF167 PANX2 CHST13 FLRT2 PIP4P1 ELOVL5 REEP1 EMC9 DSCC1 GLS2 SH3TC2 PARP16 NEIL3 SPIN3 ANKRD28 LONRF3 CLCN5 RBM12 HMMR SLC44A2 BDNF KPNA2 USP28 PABIR2 ACTN1 SLC25A25 HMGN2 QNG1 GINS1 STK10 CTH MPRIP TIMM10 PROS1 GTSE1 STC2 MYBL2 KIF20B USP39 WDHD1 TGFB2 AMOTL2 KNSTRN KIF11 ST6GAL2 MAD2L1 SZRD1 GINS2 IRAK3 SMC4 MCM2 SEMA5A PENK TRMT5 SH3RF1 NR3C2 BIRC5 CDKN2C POC1A IBA57 STARD8 NOCT ID4 CENPH PCLAF ZNF398 WDR4 USP5 RHOT2 POLE2 PRDX2 ARHGEF7 BRCA2 MACF1 FBXO4 ZCCHC24 FXYD5 LMNB2 PDGFRL PSG3 HCK MITF EFEMP1 CHST3 CDC25A WTAP DUSP1 ANKRD1 NUSAP1 THEM6 STAMBPL1 THBS1 OLR1 ATP13A3 PELO CAMK2N1 HGH1 PHLDB2 PLK1 SPC25 CENPM UHRF1 TROAP AKT3 MYOCD CCNB1 MICB DYRK3 PPARA COL1A1 SRGN HMGB3 C1orf159 SLIT2 CDKN3 PTGER4 GRK5 PIK3C2B NAP1L5 ORC6 ATXN1 INHBA DYRK2 ASF1B CDC42EP3 USF3 POFUT3 SCHIP1 RIMS3 COL4A4 NFE2L3 GGH STING1 NTMT1 PSG5 CHD2 BANP MCM7 PRR11 FADS1 TSPAN15 ANKFN1 ASPM IFRD2 CDK2 RIMKLB CLSPN KIF14 RTKN2 ATG7 RPL22L1 MVD NARS2 KAT2B IGF2BP2 DHRS13 NKX3-1 BCL10 PLA2G15 CPVL UQCC2 PSG9 DHFR KCTD15 KRT8
Column: srep27753-s6.xlsx-Set_C-Unnamed_1
Caption: Supplementary table ST5

Genes (377): DPH7 USP36 METTL8 TRA2B UTP20 SRBD1 SAMD4A MRM3 UBR4 GTPBP4 ZMYND19 CEP55 TMEM106C RUVBL2 MTA2 BCS1L RBL1 NOC3L ADAMTS16 ADRB2 HNRNPM CRY1 C4BPB YOD1 RABGEF1 CMIP DKC1 NEMP1 FST TAF5L ITGB2 THOC1 MTPAP MAD2L1BP MAGOHB ADAMTS6 AFG2B UQCC3 HYI CDCA4 CDC6 SRSF3 PTGER2 NUP188 PKP4 SNRPF LMNB2 RPUSD2 WWC1 TOP2A NUDCD1 PRPF4 POLR1C PABPC4 EXOSC2 SEH1L TCP1 SART3 DIS3L BTBD10 CENPL TEAD4 RAD18 DNAJA3 ENC1 TMEM201 EDN1 PPRC1 PTRH2 MCM3 EID2 IRAK1 GEMIN4 TUBG1 IL12A F3 GADD45GIP1 SLC35F3 FAM89A SGO1 SNAPC1 DDAH1 SUV39H2 IGFBP3 UBE2E2 CCN2 PAK1IP1 DNTTIP2 PSMG1 MRM2 EIF3J NAT10 SHMT2 GRPEL1 NOP14 DUSP14 DPH5 TTI1 MTRFR CTNNAL1 LAYN ANKRD33B LRIG3 TK1 WWC2 TMEM209 MRPL9 CENPF EFTUD2 PSRC1 FGF5 H3C2 MCM7 PANK2 NOB1 C9orf40 HAT1 RPL3 CRIM1 NUCLEOLIN CCNA2 TLCD3A TNFRSF12A NUF2 PSMC3IP CDC25A TRMT5 RCAN1 DDX47 TROAP SF3A3 PTX3 PAWR SLC25A32 HAUS4 RRM2 KLHDC4 KIF14 GNL2 BOD1 TUBB TCOF1 BASP1 CYP20A1 ATAD2 TENT5B RND3 MTFP1 GLTP SOAT1 TOE1 ISG20L2 MYC EIF3D MTHFD1 SSR3 WTIP FARSA SLC1A5 NEIL2 RPL27A TIMELESS ANKRD1 ZNF804A TRMT1 AJUBA NXT1 CDC42EP3 SEPTIN11 TRIM14 GINS1 MRE11 MRRF PCID2 CORO1C GNL3 DDX46 ILF3 XTBD1 KIF23 LARP4 ETS1 DTYMK TMEM200B NASP CCDC15 CDCA8 MED27 GPATCH4 ZPR1 TBCE THG1L PNPT1 BUB1B MRPL18 CEP57L1 PRMT5 KIF20B UCK2 GJA1 PTPN2 LSM3 KATNB1 ZWILCH IQGAP3 ARSJ RBM24 TRIP6 ZCCHC8 NEURL1B TBC1D4 NAA15 MRPL24 CHUK PAXX GADD45B TRDMT1 THOC6 TDP1 CEP57 TSEN2 CEP152 DDX21 SLC41A1 RAB11FIP1 ERLIN1 CILK1 RHEB CSE1L PLAU TIMM8A HBEGF CNIH1 SOCS2 U2AF1 ACAT2 SMC3 EIF4EBP1 POLH CCN1 SMTN NAA25 PSTPIP2 AKAP12 NDUFAF8 UBE2G2 AMOTL2 MRPL46 SNRPD2 PDCD5 P3H2 METAP2 PRELID3A OXNAD1 WSB2 MRPL52 USP44 RCC1 BANF1 XPO5 FLG SF3B3 LZIC PHACTR1 E2F3 SERPINE1 EIF5A2 NOL10 PKN3 C1QBP LRRC8C MIIP AFAP1L1 SLF1 CDCA5 ODC1 TBC1D2 PRORP CNOT9 DEK CYC1 PPME1 SERTAD2 NCBP2 RTN4IP1 PRMT1 SRSF2 NPM3 LSG1 AIMP2 RPF2 CEP290 NFKB1 METTL13 ERCC6L GPN3 SFXN4 MYBL1 CIP2A WDR74 CSKMT TIMM10 ETS2 CKAP2L ZNHIT6 BMAL2 KIF2C TUBB6 POLA2 ASB1 RBM22 CCDC85C CENPV ABHD10 CDH4 SRRD URB2 PHTF2 JADE1 PPIF FOSL1 MRPL21 NUP50 XPO6 NOPCHAP1 MUTYH FOXF2 COL12A1 CSPP1 KIF18B NUP85 AIRIM RALGPS2 HACD1 POC1A RRS1 KNL1 UTP15 RRP1B NEDD4L B3GALNT2 AXL GADD45A MTG1 KNTC1 ANXA3 DDX56 HSPA9 NUP93 CUTC ASAP1 MEST CCDC137 LARP4B ATG3 TMEM267 USP43 SET FJX1 HSPA14 DARS2 SERTAD4 DKK1 TBC1D31 MALSU1 NMT2 LIMA1 POLE3 MED30 NUP88 RPP40 POLR1A SNAI2 MAP3K1 BCAT1 DIAPH3 MATN2
Column: srep27753-s4.xlsx-Set_A-Unnamed_1
Caption: Supplementary table ST3

Genes (103): NOG GPM6A ZNF101 FAM229A CCN1 ANKRD1 LGR6 TMC5 TSPOAP1 PRKAG2 ADGRG2 CCND1 MOXD1 MTTP CSPG4 DORIP1 CYS1 KCTD4 PPFIA2 CACNA1H AKR1C1 BRSK1 HS3ST3B1 EDN1 ZBTB20 CYP4F3 SOSTDC1 TMEM108 NYAP1 CCN2 FBLN2 KRT4 AMOTL2 HSPA8 UST WDR17 EML6 TNNC1 AOC3 KLHL6 ZNF71 RPL21 SBK2 NEUROG2 CAMK2A SCRG1 MB21D2 POU2AF1 INHBB CALB1 RPS3A SYT7 SOBP GPC2 CAVIN2 ZNF843 CA6 DRC7 DYNLRB2 MEF2C ABLIM1 IFI6 GJA3 SLCO1A2 GFAP PNMA2 KRT80 COL16A1 MEX3B CH25H PLA2G2F GMDS PCDHB16 CFAP221 AKR1C2 AKR1B10 ASPA SELENOM TACSTD2 HERPUD1 GRM8 SERPINA1 DISP1 FAM227B GRIA1 DTX4 RTN4RL2 WEE1 TNS2 CBX7 SPATA33 SH2D3C CD34 CD200 SIRPA INHBA TMC1 CPA4 RRP15 ETFBKMT CLDN11 PDGFB PDE1C
Column: srep27753-s2.xlsx-Sheet1-Unnamed_1
Caption: Supplementary table ST1

Genes (80): CEMIP2 CAVIN2 HELLS DIAPH3 FGF2 INHBA SH3RF1 PCNA MFAP5 KIF20A HMMR NF2 ASF1B ODC1 FBXO5 CCNB2 COTL1 GLDC CCNE2 CKS2 MCM3 PLK1 NT5E EXOSC9 CDCA2 CDC6 CDKN3 CCND1 STMN1 TROAP SAE1 GLS POLQ SYNJ2 ACAT2 TPM1 DFFA ZWINT AKAP12 MCM2 AURKA CDC20 CCNB1 CDKN2C PHLDA1 ANKRD1 CNN3 ARHGAP29 ANLN KIF4A BCL2L1 NASP MCM7 CCN2 WWC2 AMOTL2 EHD4 SAMD4A H2AZ1 USP13 PRMT5 PEG10 MYBL2 TEAD4 SMC4 LMNB1 NTN4 TYMS PRSS23 CDC42EP3 FAM111B ADM RBM28 TK1 ACOT7 CCN1 TUFT1 WEE1 TRIP13 DDAH1
Column: srep27753-s8.xlsx-Set_B-Unnamed_1
Caption: Supplementary table ST7

Paper: PMC4904208
